Paper: PMC6192733
Source: Rummagene, which extracts columns of genes from supplementary tables. Genes are given as human symbols even where the study used another organism, and not in the table's order.

Column: ijo-53-05-2021.nxml--Gene
Caption: and 119 genes, respectively, 29 genes that may possibly interact with CDCA3 were identified (**Table IV**)  Correlation between the expression of CDCA3 and the other 29 genesCHEK1CHEK2E2F1E2F2ESPL1MAD2L1MCM2MCM3MCM6MCM7PKMYT1PLK1PTTG1TTK
Genes (32): BUB1 BUB1B BUB3 CCNA2 CCNB1 CCNB2 CCNE1 CDC20 CDC25A CDC25C CDC45 CDC6 CDCA3 CDK1 CDK2 CDK4 CHEK1 CHEK2 E2F1 E2F2 ESPL1 GAPDH MAD2L1 MCM2 MCM3 MCM6 MCM7 PKMYT1 PLK1 PTTG1 TCEAL1 TTK

Column: ijo-53-05-2021.nxml--Gene_symbol
Genes (15): BUB1 BUB1B BUB3 CCNA2 CCNB1 CCNB2 CCNE1 CDC20 CDC25A CDC25C CDC45 CDC6 CDK1 CDK2 CDK4

Column: ijo-53-05-2021.nxml--Gene_symbol_1
Genes (14): CHEK1 CHEK2 E2F1 E2F2 ESPL1 MAD2L1 MCM2 MCM3 MCM6 MCM7 PKMYT1 PLK1 PTTG1 TTK
